Paper: PMC7849413 (part 1 of 5)
Source: Rummagene, which extracts columns of genes from supplementary tables. Genes are given as human symbols even where the study used another organism, and not in the table's order.

Column: supp_gr.268516.120_Supplemental_Table_S6.xlsx-Sheet1-Unnamed_2
Caption: Supplemental Material
Genes (5): PPP6R1, SRRM2, ZNF282, FLT3LG, CYLD

Column: supp_gr.268516.120_Supplemental_Table_S6.xlsx-Sheet1-Unnamed_3
Caption: Supplemental Material
Genes (5): ZNF646, KHNYN, LIM2, PTPRH, ELOB

Column: supp_gr.268516.120_Supplemental_Table_S2.xlsx-Sheet1-Supplemental_Table_S2_Published_sex-linked_genes_in_caenophidian_snakes_and_python
Caption: Supplemental Material
Genes (106): AMPH, AP2A1, MAPT, LASP1, GAD2, PIP4K2A, UBE2Z, HDAC5, GH1, TMEM35B, SP2, PTER, RAB5A, FAM171A2, DDX42, ITGA3, FUZ, PSMA2, EIF1, CDK12, UBE2M, GORASP1, SPOP, TUBG1, RARA, BMI1, RUNDC3A, EPC1, NFE2L1, EZH1, PIP4K2B, NMT1, NSF, DNAJB6, SLC25A39, MRPL3, JUP, CBX1, IGF2BP1, PRR12, CTNNB1, PINX1, IMMT, COL1A1, ZMYND11, LSM12, KLF6, KPNB1, CCDC127, RUNDC1, SRI, CDK13, WAC, BRCA1, FBXL20, STT3B, EFTUD2, LARP4B, ZNF652, RBM33, CCDC126, KAT7, STAT5B, TRA2A, CDC27, ITGB1, PDIA4, KIF5B, ADARB2, CUL2, DLX3, PSME3, ZBTB47, NOSIP, PSMD11, PTF1A, SCAF1, ODAD2, MYO1D, GOLGA4, UBTF, PSMD3, TAX1BP1, SEPTIN7, YTHDC1, UGT2A3, RRAS, ATP6V0A1, TANC2, TOP2A, CNTNAP1, DCAF7, KANSL1, EZH2, COMMD3, SP4, DLX4, ARF1, WDR48, NR1D1, MSL1, NPEPPS, SNRNP70, SOCS7, HEXIM1, TLK2

Column: supp_gr.268516.120_Supplemental_Table_S13.xlsx-Sheet1-Supplemental_Table_S13_Ficolin-1-rich_granule_lumen_components_among_ancestral_genes
Caption: Supplemental Material
Genes (21): OSTF1, PRDX4, ACLY, GLB1, FTH1, MVP, PNP, C1orf35, PSMD11, DDX3X, ALDOA, KPNB1, HUWE1, COMMD3, PSMD3, ARSB, JUP, PSMA2, CDK13, KCMF1, VCP

Column: supp_gr.268516.120_Supplemental_Table_S16.xlsx-Sheet1-Unnamed_1
Caption: Supplemental Material
Genes (66): TXNL1, UGT2A3, KANSL1, EGFLAM, TUT7, ISCA1, MIER3, DYM, C1QTNF3, TTYH1, RPL17, DCAF12, COMMD3, ZSWIM6, ZRSR2, HOMER1, AP2A1, NADK2, FOXD1, RRAS, FCHO2, MEX3C, MAPT, CNTNAP1, USP9X, ARK2C, DCTN3, SMAD7, P2RY8, GAS1, AQP3, NFE2L1, DLX4, GORASP1, PSMD11, RUNDC3A, TRAPPC13, ERBIN, TMEM161B, EPC1, TRIM28, SCAF1, UBE2R2, NPEPPS, PPP6R1, GPBP1, FEM1C, DAPK1, MOCS2, RBM10, TSPYL2, NR1D1, AQP7, MXRA5, UBAP1, SLC1A3, RANBP3L, ZFR, PRKAA1, CEMIP2, NIPBL, ME2, ROR2, DLX3, EIF2S3, KAT7

Column: supp_gr.268516.120_Supplemental_Table_S16.xlsx-Sheet1-Unnamed_3
Caption: Supplemental Material
Genes (66): AQP3, CDC27, SGTB, UBE2M, KPNB1, UBAP2, AKAP17A, ZFX, DLX3, SREK1, GOLM1, PRKX, AP1S2, HSPBP1, RAI14, TCF4, JMY, ARK2N, EZH1, PRR12, BMI1, MEF2C, GPBP1, NFIL3, MAPK4, DDX3X, ISCA1, SMAD4, SUB1, FUZ, DLX4, ARID3C, TMEM174, RPL37, NOL6, UBAP1, SMAD7, TMED7, NSF, YTHDC1, CPLANE1, C18orf32, KIF5B, KIF24, NIPBL, TUT7, TNPO1, SLC1A3, GAS1, KDM5C, KANSL1, RANBP3L, LIFR, WDR48, CTIF, PLK2, RRAS, CBX1, MSL1, SLC25A39, FST, UBA1, KIF2A, TRPM3, ITGA3, LENG8

Column: supp_gr.268516.120_Supplemental_Table_S3.xlsx-Sheet1-Unnamed_1
Caption: Supplemental Material
Genes (1450): PTCD3, JCAD, SH2B1, TRIL, RPL13A, ZMAT1, MYRIP, EFCAB13, GALNT1, GORASP1, TMUB2, HAP1, OR10P1, OR4A5, TCHH, CMTM8, PIP4K2B, PRSS36, LENG1, DCAF7, ITGAX, PDCD6IP, NUTM1, EMC10, HECW1, HEPACAM2, SULT1C4, SGCE, KPNB1, EBF4, PRODH2, CDK5R1, BAX, ITGAD, OR11H6, INSIG1, ZNF444, OR11G2, SPACA4, NR1D2, ZNRF2, INO80E, FBXL20, MYO3A, XRCC2, BCL7C, CYCS, HACD1, PYDC1, PHOSPHO1, CD37, CYP8B1, UBE2E2, SELENOO, GASK1A, LRRD1, PPP4C, SNX11, PNPO, OR2T29, NDRG2, UGT2A3, NOM1, SLC39A12, TMEM108, TGFB1I1, MREG, TMEM86B, MEF2D, ADCY1, CDK13, CBX1, OTUD1, FUT2, SATB1, ATP2A1, ACBD4, SOCS3, SCN5A, PPP1R9B, TLCD3B, CRTAP, C1orf35, RAPGEF5, OR13C9, HOXB2, KRCC1, MED25, RPL23, ZNF850, COPZ2, COX6B2, BCAN, RPA3, TMEM158, HHATL, ZSCAN22, OR2V1, MAP3K3, UBE2S, FABP1, FKBP9, ARHGEF40, PRRG2, NEK11, INO80C, RFTN1, HOXB13, HOXA7, AMPH, CABP5, OR14C36, PITPNA, PDIA4, B4GALNT2, CDK6, BZW2, TPPP2, SLC22A13, TRPM4, EOMES, OR7D2, DBP, ZNF784, OR1L6, ZNF804B, OR4Q3, NKTR, TPPP, MIEN1, FAM187A, OR6A2, GLIPR2, SLC12A3, GLCCI1, KRT14, CALCOCO2, TRIM28, EXOG, NHLH1, MAP3K14, PRTFDC1, TTC5, EPDR1, PFKP, OR12D3, OR5V1, ASPHD1, MEFV, OR4K17, PRSS41, SEPTIN7, NFATC2IP, CLEC3B, COL6A6, NEBL, RASIP1, CRK, RHBG, THAP7, LENG8, OR13H1, HTR5A, NFATC4, CROT, CDC6, SNAP47, OR2A25, GSDMB, RNF40, OR7A17, NTN5, HOXB6, NEK10, PLCD3, PLCD1, IGFBP4, PPP1R9A, HOXB8, STAM, HYCC1, KDELR1, SLIT2, RANGRF, ANO10, OR1S1, KRT17, KRT13, RUNDC1, NAT14, KLHL26, VOPP1, ODAD2, SLC25A13, UGT2A2, RSU1, C1QL1, SYNGR4, WNT3A, PTER, FZD2, KLF17, KIF9, NR4A3, SULT1E1, TSEN34, PIP4P1, MAZ, EFCAB3, BET1, SHANK1, OR10Z1, OR1M1, ABHD4, TOPAZ1, OR10K1, VPS16, PON1, KCNH6, HOXB9, TEX10, GADL1, MARCHF10, OR6C68, P3H4, METTL6, PPFIA3, MSANTD3, SKIDA1, RPL27, DCLK3, PHKG2, CREM, DGKB, OR10H3, SCRN2, SPOP, SPMIP4, ARF1, AOAH, CCNY, ASIC2, MLLT10, THSD7A, TBC1D17, CCT7, FH, VPS25, CMTM6, KRT12, SCRN1, OR2T4, DNAJC13, TMEM245, OR14A16, SMYD5, FUZ, SHH, UBE2E1, PRSS27, SUPT16H, OR7A5, TAOK2, NR1D1, ACCSL, ITPRID1, HOXA2, GSG1, OR6B2, HOXA13, RAPGEFL1, CUL2, MPP7, OR14K1, SGO1, OR2T10, ZNF219, SEC61G, RP9, LMTK3, STK17A, COMMD3, BBS9, HSD3B7, C19orf85, PAQR4, AP2A1, OR1N2, ANKRD17, STX1B, FLT3LG, COLQ, KANSL1, HUS1, PRF1, VPS41, SULT2B1, OR2L3, PSMC3IP, MRPL3, OR7G3, MASTL, MVP, OR4D11, PSMD11, ACTR3C, PSMC5, KRIT1, KAT2A, PRSS33, OR7A10, BANF1, GRIN2D, LPCAT4, SBK1, LMBR1, FOXI3, ZNF398, KRT15, EXOC3, OR13C4, OR2T12, KCNJ14, VKORC1, EAF1, CASP14, PLXDC2, DBF4B, KRT27, OR6C2, ZNF91, NR1H2, SGCA, HNRNPC, MPP3, KRT9, BORCS6, OSGEP, EMP3, RNF145, LZTFL1, THRB, SP4, EZH1, DAZL, ESYT2, BECN1, SMARCE1, NAGLU, CLDN6, KREMEN2, TRANK1, TSNARE1, OR13D1, TRIM71, DHX8, KLHL40, OR2M2, RARB, OR10G4, KLHL18, OR10A6, OR7G1, ARL5B, CLDN4, TMPRSS11D, HOXB5, ARMC5, OR1D2, IMMT, OR10G6, DYNC1LI1, OR1N1, ITGAE, ADCYAP1R1, YPEL3, FTSJ3, CWC25, KCNH4, IBA57, ALS2CL, BOLA2, FGF21, PTGES3L, CUBN, CPVL, SLC39A2, OR4A47, STEAP1, SLC4A7, IZUMO2, OR11L1, TGFBR2, MYADM, RETREG3, ARHGAP23, LIMD1, MATCAP2, NFE2L1, OR6C4, ZNF830, CCDC47, SNX13, TWIST1, SLC35B1, ZPBP2, COPA, STAC2, HOXA6, TBX20, OR1J1, SAMD9, RCVRN, NPEPPS, TFPI2, DLX5, NBEAL2, HSD17B14, METTL16, PAGR1, OR2T33, MYH14, BMPER, SLC22A14, PFDN2, RBFOX1, LRRFIP2, DHDH, CAPN7, ULK4, BMI1, TTLL6, MYBPC2, HGSNAT, TARM1, SALL2, XYLB, SMIM19, PHF14, CDV3, ZKSCAN1, RUNDC3A, ARHGAP21, OR56B4, NUP42, RBM48, ATXN7L3, RUVBL2, CFAP69, GARIN3, PDSS1, KRT25, PFAS, KLHL7, OR56A3, ZSCAN18, ATF5, CPT1C, C18orf21, HAPLN2, OR1D5, RPL15, CNP, CCR7, PRSS21, C9orf152, ACTR3B, RBM33, COL6A3, GRB7, GFAP, ZDHHC3, GRWD1, ASPDH, AQP1, TNNT1, LSM12, ITGB3, MAP3K8, BRD9, GNG11, CYTH2, OR10G2, EVX1, PNMT, CDKL2, SPAG6, OR6C3, MFAP4, TMPRSS11A, CREB5, CDIPT, WDR37, KCNH8, GOLGA4, STAT5B, CA4, TAX1BP1, EIF1, STARD3, KRT222, KLF6, OR1A1, MAPK7, IRF3, PRR29, CHMP5, PLEKHA4, ARMC3, OSBPL3, RND2, ANKRD28, ARPP21, STK31, BICDL2, BTC, DLEC1, TBKBP1, HIRIP3, OR4C16, KIF22, LRRC36, CASD1, G6PC1, LSM5, ZNF652, NOP10, NRP1, OR2AE1, OR10J1, OR2D2, NME8, ZNF883, WNK4, KHNYN, OR4D10, KMT5C, OR7C2, ORAI3, DLX6, SFRP4, LRFN4, OR2AJ1, IGFBP1, RHEB, SART1, HOXA4, FUT1, OR2L13, ENTPD3, TGM4, SCAF1, EPN1, STEAP2, ZNF646, RAB25, TBX21, PCED1A, ACLY, RPGRIP1, CLDN9, WDR48, ABI1, EPS8L1, IGF2BP1, RECK, ADAT3, NPSR1, TAC1, NCOR2, CMTM7, ELSPBP1, DNAJC3, POMGNT2, NIT1, TCAP, CRPPA, GLRX5, ZKSCAN4, CXCL8, OR10D3, TEP1, ABI3, CD5L, PRR15, POU6F2, DIP2C, TPK1, SLC27A5, PTTG1IP, CDK12, OR6T1, BRCA1, CDC27, SPAG9, PLEKHM1, BCKDK, ZPBP, HCRT, ZCWPW2, SMYD1, NUPR1, OR13G1, DLX4, NGLY1, USO1, LIG1, RARA, INVS, DAD1, RFPL4A, CYLD, VWC2, ABCB1, CACNG6, BRSK1, OR10A2, ZNF385D, FIGNL1, CLDND2, CHST14, GPR141, EPGN, DCTPP1, CCR8, OR5F1, C7orf57, NYNRIN, JAZF1, KRT23, KLHL11, GARIN5B, TMPRSS11B, RABEP2, BAG1, COL1A2, HNRNPA2B1, HOXB7, U2AF2, FHOD3, TMEM98, NCSTN, GPATCH8, OR14I1, OR10A7, MRC2, CORO1A, HOXB3, OR2T8, CNTNAP2, FZD1, RNF112, ZG16, TTYH1, GH1, SACM1L, NUCB1, CTNNB1, MPLKIP, CSGALNACT1, ZNF282, OR12D2, HDAC9, KRT28, OR2T6, ARL5C, VAT1, SEPTIN1, NUB1, SCIN, SETD1A, GARIN4, TFPT, GALNTL5, C1QL3, VILL, BTD, FANCD2OS, SH3BP5, DNAAF3, NSF, KRAS, NOSIP, TMEM101, ACVR2B, GAD2, SPIB, SOST, LANCL2, CCDC13, PDK2, SUSD5, OR10C1, RPL28, CBX3, GTPBP10, STT3B, ZNF18, ACKR2, EMC4, IDI1, SRCAP, SPMAP1, HOXB1, DDC, OR4E2, HDLBP, TSKS, TMEM238, AGR3, SLC25A44, DPP6, HROB, OR10A3, NMT2, SNRK, COL28A1, UBTF, PC, MNX1, OR2AT4, GPR158, CD2BP2, SP8, FUS, CTF1, SLC25A39, SBK2, OR2D3, TSPAN4, MYD88, CA11, LTB4R2, ZNF24, HERPUD2, PARP2, OR2K2, UBE2Z, CHD8, KAT2B, NPHP3, TRA2A, ACE, CD8A, PPP1R1B, LIMD2, PARM1, NT5C3B, OR14J1, COX18, CTDSPL, PTPRN2, UBP1, ITGA3, SBK3, LASP1, EPHA5, ALG2, PPP1R17, NMT1, KBTBD2, EZH2, PLOD3, OR6Y1, GJD3, LHB, PLXDC1, CNOT3, CEBPZ, MACC1, ABHD5, OR10AD1, GRB10, ACBD7, ODAD4, EPC1, DNAJC7, MLH1, ASB16, HSPBP1, DEDD, MED1, CTSF, PRPF31, RRAS, FBXO41, KRT31, CCDC127, HOXB4, STAC, PITRM1, CEP72, OR2T2, TLK2, ZNF628, ITGAL, LTB4R, SPHK2, COBL, FRRS1L, KIF5B, PTF1A, VPS50, CASC3, SEM1, OR10H1, MINDY4, NT5C3A, LAMTOR2, SP2, STEAP4, TBC1D10B, ATP5MC1, SRI, SDHAF3, NSUN6, KRT32, FAM237B, YTHDC1, CCR4, OR7G2, CLN3, GOSR2, OR13C2, SLX1A, GARIN5A, VSTM2A, THNSL2, RNASE4, PYY, ANLN, OR13C8, CHN2, LARP4B, MEOX2, ITGB1, SSC5D, OR2A12, OR56B1, OR4D9, CMC1, YME1L1, GATAD1, LRRC4B, OR10G8, ANKMY2, CNTNAP1, TRIM72, IQGAP3, PRSS22, CAVIN1, DOC2A, SLC4A1, ETV4, CLEC11A, SUGCT, ANG, OR10AG1, ZSCAN16, OR2V2, SOSTDC1, SRCIN1, WAC, SNRNP70, HOXA3, ODAD1, MYL11, OR11A1, CENPC, CCR3, PSMD3, QPRT, EFTUD2, NAT8, ZNF581, OR4K14, ADCY4, OR1L1, COX6A2, MOCOS, OR6X1, PLCL2, MUC17, DUSP14, TUFM, HDAC5, MINDY3, TOP2A, CALCR, RIPK3, PKMYT1, XIRP1, OR10A4, LRRC46, REG4, SNX10, NEUROD2, RNF103, VIM, MRPL10, SACS, FAM221A, IGF2BP3, IGFBP3, WDR86, NAXE, SYT3, MMP25, KCNA7, RFPL4B, DYNC1I1, OXNAD1, OR2L8, JOSD2, SNF8, INHBA, RPSA, SHISA7, TBX6, OR4D1, ERP44, GLI3, MED24, TRIM27, WIPF2, TMPPE, OR6C74, TRIM69, OR13J1, PGAP3, SCN11A, OR10T2, ALDOA, VANGL2, YAE1, ATXN2L, DPH3, RPIA, PIGA, PTOV1, TSPAN13, RPRD1A, PRLH, ELOB, CLDN15, OR2A2, OR2T1, CACNG7, PIK3R4, ENKUR, OR5H6, THNSL1, XCR1, NOD1, CPXM1, LOC102723407, OR10A5, COA1, LENG9, GUK1, ADAM11, PSMB3, PLA2G4C, OR4M2, WIPF3, MTURN, ISOC2, PRRT2, PRKCG, HOXA9, UBA5, SEMA4A, RAB2B, ASTE1, ZNF668, C7orf25, CCDC80, ETV1, RMND5A, TEAD2, IKZF3, ZKSCAN2, SLC9A3, ALDH16A1, PSMA2, MKX, CCRL2, PLEKHA8, ITGAM, RAB5A, ZNHIT1, POLD1, STRADA, OR4K2, CCDC12, RAB35, METTL3, ZSCAN31, KIAA1143, CSRNP1, DUSP3, TLR5, FMNL1, SCN10A, OR6J1, ACP3, TMC2, KIAA1217, REEP1, PPP6R1, OR1A2, ZNF385C, RDM1, ACBD5, SACK1E, GARS1, TNNI3, IKZF1, EGFR, TTC21A, ZBTB47, SLC25A38, HOXA11, GALNT11, CAMP, NDUFA3, MUC3B, DNAJC1, DNAH11, NBR1, ADAM22, CUL1, AOC2, WNT9A, ZBTB45, MSRB2, ELMO1, AHR, SETD2, EEPD1, OR10V1, RNF113A, MRPL32, UBE2M, ST8SIA6, CSF3, TMEM106A, ACAA1, LMNA, SNRPD1, OR9A4, H2BC1, APBB1IP, AREG, ITGA9, AKT1S1, LRRC3B, TMEM143, FBXO47, OXSM, GDPD3, POLR1A, LARS2, OR13C5, INTS10, DNAAF19, IL6, BCL2L12, ABCB5, MTHFD2L, CD19, PTCHD3, CPNE4, PCGF2, SYT5, PTPRH, MRC1, AKAP9, AFM, PRR14, TULP2, UBE3C, C1GALT1, RBMS3, CCK, HOXA10, CHMP2A, PDE1C, CNPY1, MALRD1, FTH1, OR9Q1, SKAP2, IL11, DNAJB6, HACL1, ZNF274, BLOC1S5, TMEM106B, ARHGEF15, BAMBI, SDHA, METTL2A, FAM171A2, AGR2, C19orf81, PDCD6, FBXL19, BSPH1, OR10G7, ZSCAN21, ITGA8, EPOP, OR10X1, DDX42, KCNC3, OR4D5, CACNB1, FIS1, LIN7B, ZEB1, MSL1, EN2, UGT2A1, BCAT2, TMEM265, TNFRSF14, GPR4, ZSCAN25, MRPL55, ORMDL3, AARSD1, KASH5, OR6F1, SCN4A, ZNF420, TMEM196, SPMIP7, CCNB1IP1, GNGT2, STAT3, PIP4K2A, NCAPG2, MLLT6, NKIRAS1, ZSCAN9, TMPRSS11E, ATP6V0A1, BGLAP, NXPH3, CACNG8, AVL9, OR12D1, APEX1, ZSWIM9, RPS9, HOXA1, OR13A1, SEC22C, EBF3, RPRML, GPD1L, ACAD11, UPP1, RAB18, MAPT, SEC61B, KMT2C, CCDC43, CYP51A1, NXPH1, TNXB, FYCO1, CRHR2, KCNJ9, OR2M4, SLC12A6, MAMSTR, OXSR1, EIF2AK3, PIH1D1, THOC6, ARHGAP12, RTL3, PRMT1, BFSP2, CD79B, DLX3, ARHGAP27, CCR1, MYL4, PEX1, PAX6, NPVF, OR1L4, PHB1, GJC2, OR1L3, ICA1, LIM2, PDK4, KRT37, RAMP2, DMBT1, SH2D4A, TRDMT1, OSBPL10, KAT8, ATP2C1, EREG, MTPAP, CCR10, TCAIM, ITGA2B, PTH1R, ACP4, KRT20, KCTD13, GGCT, VWA5A, MRPL45, NTF4, TANC2, SLC20A2, GTPBP4, CDC42EP5, PPP1R12C, CX3CR1, ITGB8, ARL4A, BLVRA, TOMM7, TGFBR1, KRT24, MALSU1, AZI2, TOP2B, EIF3C, TRAK1, OR11H4, FBRS, FIZ1, C10orf67, SRRM2, UBA6, LRRC37A, MRPL35, GRN, SLC6A20, KRT10, OR2L5, WNT9B, TMPRSS11F, VMO1, CCDC106, KAT7, CCDC7, OR10J5, TRIP13, TPSG1, GJD4, PARD3, OR3A1, RAMP3, LRRC3C, SLC25A40, RUNDC3B, G6PC3, CLXN, FAM133B, COL1A1, FKBP14, OSBPL7, CXCR6, GPNMB, SGF29, TECRL, CFAP97D1, MRTFA, RALA, GPR179, RPP38, GARIN6, VIPR1, PTH2, ZNF865, OR2T34, ZSCAN30, OR4D6, ZNF580, OR9A2, TAF6L, PRADC1, METTL17, MEIOC, ZNF397, OR7C1, KRT26, PNKP, KIF15, CCR2, PP2D1, CDK5RAP3, FAM171A1, OR4E1, SPNS1, NKIRAS2, SULT1B1, JUP, AOC3, CCR9, PRSS8, SEZ6L2, SMARCD2, PSME3, RPL18, ZNF853, OR4M1, OR13C3, ZNF524, MEOX1, ZMYND11, GIP, CLASP2, TACO1, SOCS7, ASB4, MBOAT7, MPP2, CLDN12, VIPR2, GYS1, MYO1D, OR6M1, PRR15L, TBC1D5, CDCA7L, RCN3, GSDME, WNT3, TNS3, SUN3, FKBP10, OR14A2, RPL14, COL6A5, PNP, CHMP3, ZP4, POLR1F, TMC4, MIOS, HEXIM1, FANCF, FAM117A, UMAD1, TUBG1, SSNA1, EIF1AD, RNF32, OBSCN, DCAKD, GAL, GLB1, OR2A14, CDK14, OR13F1, DBF4, ZNF165, ERBB2, PRR12, CRHR1, TOX4, TOPBP1, FZD8, CDCP1, NAPSA, EFHB, OR10R2, DYNC2I1, CCR5, STARD3NL, SVIL, COQ10B, ASNS, ADARB2, JMJD4, UBQLN4, OR5K3, TMEM150B, TNS4, SP6, EIF1B, ARL4D, PAXIP1, HIBADH, RPL19, OR6C65, OR6V1, CACNB2, FTL, GJC1, SAMD14, SLC17A7, POMK, SCART1, KIF18B, CCDC126, AGMO, OR6C1, MLX, IFI35, MEX3A, GHRHR, NPY, EXOSC7, TMIE, THRA, ANKIB1, G3BP2, SKAP1, DPY19L1, PRKAG2, NEUROD6, CFAP119, HEXIM2, MAPK3, LRRC72, NGFR, CNTD1, TNFRSF12A, HCFC1R1, CNOT10, PYCARD, RUSF1, FERD3L, COASY, KLHDC9, RDH8, FYRD1, OR5H2, HOXA5, KRT19, SLC6A16, SLC5A2, STX4, SDR39U1, PRSS53, ZBED6, OR2M7

Column: supp_gr.268516.120_Supplemental_Table_S3.xlsx-Sheet1-Unnamed_2
Caption: Supplemental Material
Genes (1449): KRT23, XIRP1, PAGR1, POMGNT2, MYH14, OR4E1, COPA, PITPNA, OR2T1, ZSCAN16, ARL5C, SLC25A44, ADCY1, OXSM, ULK4, U2AF2, PARD3, SPNS1, ST8SIA6, SULT1E1, OR1L6, CAPN7, OR2T34, LTB4R2, ZNF668, SAMD9, CCT7, OR2AE1, MAPK7, FKBP14, CDC6, LRRC72, HROB, CNOT10, NPEPPS, SMIM19, METTL17, HOXB6, OR10G7, BANF1, VOPP1, IBA57, NEUROD6, HOXA2, CACNB2, OR6F1, SMARCE1, GHRHR, TOP2A, ITGAD, NUB1, TRA2A, TRIM28, OR10A6, NBR1, COL6A6, TBC1D17, KRT222, SART1, SNRK, SLC25A13, MAPK3, APEX1, PRLH, HOXB9, DNAAF3, TMIE, OR10J5, TSPAN4, CD19, ZNF830, TUBG1, RPL19, HAP1, CACNG7, TSKS, SLC27A5, DYNC1I1, GLI3, CALCR, ASIC2, PRR14, SEPTIN7, FIZ1, EOMES, OR2T10, OR10Z1, TAOK2, REG4, CD37, UBP1, GARIN5B, METTL16, MLLT6, SCART1, TLK2, TEP1, CNTD1, ZSCAN31, ZNF18, C7orf57, SLC20A2, PPP1R1B, SGCE, CEBPZ, C1QL1, CASP14, DMBT1, BCL2L12, SLC4A7, SLX1A, C7orf25, HOXA4, ADAM11, TANC2, NXPH1, PRR15, SP6, SKAP2, CCDC43, PLXDC1, SSNA1, TOPBP1, TTC21A, PTCD3, NR1D1, OR10G4, OSGEP, RPS9, TFPI2, OR7G3, MRPL3, BRD9, ALDH16A1, HIBADH, ZPBP2, HIRIP3, COL6A3, DLX3, FZD2, OR6Y1, CABP5, HACD1, RUNDC1, HECW1, MACC1, FTL, RANGRF, CDC27, BMPER, OR5H2, TACO1, KLF17, RND2, RPL15, LHB, CYP51A1, OR1S1, ELSPBP1, OR56A3, OR10D3, CSRNP1, TAX1BP1, USO1, GADL1, MIEN1, CPNE4, OR6C74, KRT27, MSL1, CCR2, FKBP10, POMK, AOC3, TBC1D10B, JAZF1, COBL, SCIN, ACP4, VIPR1, LIG1, PTCHD3, HGSNAT, GSDME, WNT3, DCAF7, ITGAL, CTSF, TBX20, SCAF1, BFSP2, RASIP1, SNX11, OR2A14, PLEKHA8, KMT5C, LENG8, AVL9, MYADM, ABCB5, ADAM22, HOXA9, DYNC2I1, ACKR2, KRIT1, PSMC3IP, ARHGAP23, CLDN9, ABCB1, WDR86, SOCS7, KCNC3, PIGA, CACNB1, OR10A2, ACBD5, IZUMO2, TPPP, GARIN4, PPP4C, OR2L5, SEC61B, GLIPR2, UBE2E2, DOC2A, FZD8, AMPH, SCN10A, FOXI3, RAB35, TRAK1, RPL23, PKMYT1, COASY, PFAS, SULT1B1, EFCAB13, OR10G6, CRHR2, OR2T12, AGR3, ACE, KRT15, NYNRIN, FANCF, MRTFA, CACNG8, ARL4A, ITGAM, VSTM2A, PSME3, ITGAX, TMEM150B, EPN1, ADCYAP1R1, MEOX1, IQGAP3, CDKL2, ATP2C1, OR1D5, RFPL4A, CTNNB1, RPA3, OR1L1, LRRC3C, OR5K3, TRIM69, FH, OR4M2, KHNYN, GRWD1, RHEB, ITGA8, KAT8, GPATCH8, PRTFDC1, TNS3, TRPM4, OR4D6, OR13C3, KLHL18, SLC25A38, BZW2, RARA, BBS9, NUPR1, VAT1, PRSS41, POU6F2, DNAJB6, OR4D5, DIP2C, OR13C9, ZNF524, OBSCN, LIMD2, GH1, SGCA, CHN2, ZPBP, GUK1, PPFIA3, SHH, KRT32, CLN3, PHOSPHO1, STX4, CCDC126, TMPRSS11A, SSC5D, POLD1, HOXA11, CLDN4, TRANK1, ZNF580, EEPD1, SLC22A14, REEP1, ITPRID1, PRSS8, CASC3, WNT9A, NAT8, MEIOC, CCR3, OR12D3, OR10C1, CLDND2, DNAJC1, LENG9, OR2K2, SOST, PDIA4, TMPRSS11B, NOM1, TEX10, DUSP3, DNAJC3, KIF9, DNAJC7, AFM, AOC2, GPR179, AP2A1, C1orf35, C9orf152, KIAA1143, PNMT, RNF113A, ZNF646, ABHD5, OR4A47, TPPP2, ASPDH, PDCD6, RDH8, MRPL10, BGLAP, PYCARD, OR2T8, PFKP, TPK1, EMC10, SACK1E, TOP2B, ACVR2B, SLC39A12, NCSTN, ZNF652, MRPL35, TEAD2, OR6A2, IKZF1, CCDC7, SULT1C4, TMPPE, KRT10, OR6B2, STRADA, KPNB1, HYCC1, PCED1A, OR6C1, ACTR3C, KAT2B, KRT37, TCHH, MASTL, OR6C2, OR1L3, RSU1, UBE3C, KLHDC9, WNT9B, BECN1, OR1J1, SLIT2, TMEM98, SEMA4A, RPL14, CCR9, HOXB3, PSMC5, ZSCAN30, GPR158, ARPP21, SPMAP1, SHISA7, NGLY1, CCDC47, FAM237B, CA11, ARMC5, GASK1A, HOXB5, MED24, LSM5, EIF1AD, HTR5A, RPL18, NDUFA3, CCR8, ACBD4, SP2, OR10A3, OR5V1, NAXE, OR2T4, RMND5A, RPSA, TBKBP1, GLB1, OR14K1, DEDD, RIPK3, MIOS, GORASP1, AKT1S1, MEFV, STT3B, C1QL3, ARHGAP12, EFTUD2, NEK11, MKX, CHMP3, TPSG1, WIPF3, ZNF397, CA4, NT5C3A, NPHP3, SLC35B1, ARHGAP21, CFAP119, NPVF, SBK1, EBF4, PNPO, OR10H1, OR14A16, SDR39U1, ITGB8, MFAP4, OR2L3, SBK3, SLC12A3, HOXB4, RUNDC3A, OXNAD1, VIM, TOPAZ1, TOMM7, COMMD3, PITRM1, CCDC106, FBRS, DCLK3, ZG16, CCDC12, UBE2M, SYT5, AARSD1, RUNDC3B, HOXA13, SRI, GARS1, CCDC13, PIH1D1, GPR141, CPT1C, PIK3R4, OR7C2, TGFB1I1, EFHB, TTLL6, STAM, STK17A, PON1, TMEM238, IDI1, OR7A10, TMPRSS11E, PDK2, FHOD3, G6PC1, ZNF784, OR2D2, OR10A5, EIF2AK3, VMO1, OR4K17, GSG1, OR6C4, KRT9, SRCAP, ARHGEF15, GARIN5A, EREG, PRMT1, ESYT2, BCAN, NUCB1, CCNY, RPL27, OR10J1, CPXM1, ZKSCAN2, PRR12, OR10G2, RAB25, KCNJ9, FAM187A, ORAI3, ZSCAN18, TULP2, XCR1, OR9A4, CPVL, HCRT, BET1, HEXIM1, CMC1, OR10K1, ZNRF2, ZNF274, AQP1, OR2V2, VPS16, CNPY1, SLC6A16, OR4D9, RPRML, OR2V1, OR1N2, TGFBR1, MREG, SETD1A, PTER, OR14A2, PRODH2, PPP1R12C, STAC2, GLRX5, MAP3K8, OR7A17, RTL3, SH3BP5, OR5F1, CNP, KCNJ14, INSIG1, PTH2, FERD3L, SOCS3, KCTD13, PRADC1, MRC1, GSDMB, CASD1, CRTAP, CTDSPL, ACBD7, SEZ6L2, ASB16, ELOB, STEAP2, FAM117A, CSGALNACT1, MRPL45, HOXA3, CACNG6, CNTNAP2, YME1L1, RPRD1A, OR4K14, KLHL40, NPSR1, CCR1, OR11H4, EVX1, MVP, FTSJ3, LASP1, GTPBP4, KIAA1217, ITGA9, APBB1IP, RPL13A, NOP10, OR2A2, PRSS36, CEP72, SEM1, CDCP1, OR10X1, MEX3A, PLXDC2, EPHA5, OR1N1, LIN7B, SATB1, CD2BP2, NFATC2IP, CAMP, OR12D2, CRK, PLA2G4C, OR13F1, SBK2, OR2T6, MLLT10, COA1, PFDN2, CHMP2A, EBF3, AGR2, INVS, SNRPD1, CHMP5, CMTM8, NMT2, LRRC46, HNRNPC, B4GALNT2, EMC4, ZNF853, KRT19, MALRD1, LRFN4, SRRM2, BLVRA, TBX6, TMEM265, PLCD3, ITGA3, OR1L4, ARHGAP27, YPEL3, SLC25A40, TMEM143, NFE2L1, NEBL, CNTNAP1, SPAG6, EXOC3, CTF1, PHKG2, RNF32, BOLA2, EPGN, OR4K2, KRAS, PRSS33, GARIN3, ITGA2B, TWIST1, TECRL, COQ10B, WAC, CDK13, PRSS22, CFAP97D1, PRSS21, NSF, FBXO47, DNAAF19, SOSTDC1, SEC22C, SCN4A, EIF1, LIMD1, GNGT2, CLXN, OR1A2, TLCD3B, ABI1, PIP4P1, SRCIN1, KANSL1, LARP4B, KIF22, DNAJC13, ORMDL3, DYNC1LI1, ERBB2, ZNF219, TOX4, CDIPT, TRIL, SDHA, CCDC80, SNF8, ENKUR, RABEP2, MMP25, DLX5, ACAA1, OXSR1, ZNF282, CCNB1IP1, HNRNPA2B1, KRT14, HOXB1, ACTR3B, TRIM71, CCR10, FAM171A2, NKIRAS2, TUFM, OR56B1, DNAH11, LPCAT4, OR11G2, NCAPG2, CENPC, FRRS1L, CCK, IL6, FYRD1, CALCOCO2, HUS1, OR13J1, MSRB2, STARD3, TNXB, LAMTOR2, DHX8, EPOP, RAB5A, GPR4, MINDY3, SACS, KAT7, DLEC1, PRKAG2, LMBR1, PLOD3, CRPPA, PRR29, RDM1, EPDR1, OR6C68, ZKSCAN1, NGFR, OR7A5, SULT2B1, SYNGR4, FYCO1, OR4Q3, SCN11A, ZP4, LRRC3B, ZEB1, CYTH2, ARMC3, TRIM27, GALNT1, SMYD5, OR13C5, TMEM108, SETD2, MPP3, WDR48, GRN, ASNS, MSANTD3, PRR15L, OR4D1, MYRIP, ZNF24, TARM1, ANKIB1, TRIM72, SNX13, SLC6A20, EIF1B, BCL7C, ITGB3, MPP2, DAZL, ZNF420, UBE2E1, XYLB, KAT2A, SHANK1, BRCA1, BAX, CDCA7L, JOSD2, OR10P1, SNX10, ZNHIT1, RBM33, MLX, HACL1, GAL, RNF40, ANO10, TMEM158, TSPAN13, FUZ, PHB1, IGFBP3, CBX3, BICDL2, ANKMY2, KIF5B, CUL1, PYDC1, SCRN2, CDK5RAP3, CMTM7, THAP7, PTF1A, OR6C65, TMC4, TMEM101, NOD1, KLHL11, ATXN7L3, SPMIP4, SDHAF3, LSM12, COX6A2, SACM1L, NAPSA, GRIN2D, ETV1, PSMD3, DLX4, OR5H6, SPIB, PTOV1, THNSL1, ZNF883, INHBA, PSMB3, NAGLU, ODAD2, OR10H3, RPL28, SALL2, ATP6V0A1, MPLKIP, KRT26, CX3CR1, RAPGEF5, GJD3, ZNF850, MRPL32, ACP3, SP8, ARL5B, SH2D4A, NT5C3B, TNS4, THNSL2, SEC61G, OR2M7, GNG11, OR10G8, ZNF581, TAC1, AHR, EMP3, WNK4, FTH1, THSD7A, MAPT, CORO1A, ABI3, FBXL19, OR2T29, KRT31, GLCCI1, NBEAL2, GARIN6, TTYH1, SUSD5, ACAD11, STARD3NL, KRT28, MYD88, ATF5, OR56B4, RUSF1, PPP1R9A, ZNF165, CWC25, DDX42, CD5L, UBE2Z, KCNH4, OR2L13, MINDY4, METTL3, STEAP1, MPP7, MLH1, GYS1, ANG, CAVIN1, BTC, NSUN6, GJD4, ZCWPW2, BRSK1, ATP5MC1, OR13H1, MALSU1, TBX21, COPZ2, SKIDA1, ADCY4, JMJD4, CLDN6, MEOX2, CLDN15, ZMYND11, MTPAP, ALDOA, ZNF628, VKORC1, KIF15, ZKSCAN4, SNAP47, UBQLN4, VPS50, AREG, PARP2, YAE1, MAP3K14, CCR4, ODAD4, DCTPP1, HEPACAM2, HDLBP, SLC17A7, KRT24, DHDH, CROT, GALNTL5, RPP38, SYT3, HOXB2, FLT3LG, DAD1, TSNARE1, G3BP2, ZSCAN9, NR1D2, BCAT2, CXCL8, ZDHHC3, ALG2, RRAS, OR13C2, EGFR, SPOP, MYL4, MRPL55, PCGF2, ZNF398, LRRC4B, TNNT1, TGM4, PHF14, RFTN1, RUVBL2, SGO1, PRKCG, PNKP, CXCR6, CFAP69, METTL2A, ALS2CL, TMEM196, HERPUD2, METTL6, ANLN, ADARB2, MNX1, KRT17, WIPF2, RHBG, AOAH, COL28A1, ZNF804B, MRC2, SLC4A1, PLCD1, PSMD11, PALS2, DPP6, KRT20, HEXIM2, BTD, INO80E, THRB, CDC42EP5, INO80C, NUP42, EIF3C, NXPH3, ZSCAN21, FZD1, KASH5, KLHL26, TMPRSS11D, RECK, KLHL7, FANCD2OS, DBF4B, ARHGEF40, ICA1, NR1H2, GOSR2, UBE2S, GATAD1, UBA6, OR12D1, HOXB8, ZNF385C, DDC, P3H4, MYBPC2, EZH2, OR13G1, PYY, FUT1, TSEN34, LMTK3, SFRP4, PLEKHM1, PTTG1IP, ANKRD28, SUN3, SEPTIN1, SNRNP70, AKAP9, CNOT3, TMUB2, CLEC11A, OR2A12, UBA5, ZNF444, LANCL2, EZH1, TMPRSS11F, OR6M1, CHD8, PGAP3, LRRFIP2, FAM133B, DPY19L1, NEK10, TRIP13, VWC2, OR1M1, PTPRH, MEF2D, ANKRD17, TNNI3, TMC2, PTGES3L, GALNT11, CD79B, IRF3, PPP6R1, YTHDC1, SLC39A2, CLDN12, CCR5, OR2M4, OR4D11, MBOAT7, BLOC1S5, KMT2C, OR11A1, ZMAT1, STK31, OR10AG1, OR2L8, KRT13, WNT3A, HOXA7, CSF3, OR2T33, OR14I1, COLQ, MOCOS, IGF2BP1, PPP1R17, DPH3, NTF4, TRDMT1, OSBPL7, IKZF3, JCAD, MTURN, GPD1L, ZBTB47, MAP3K3, QPRT, PTPRN2, TCAP, CUL2, ACLY, RCN3, CMTM6, OR14J1, PDE1C, POLR1A, SUPT16H, HOXA5, NFATC4, GRB10, CLASP2, GOLGA4, C1GALT1, CCR7, FAM171A1, HOXB13, PAXIP1, OR2M2, UPP1, NKTR, RAPGEFL1, RBFOX1, OR3A1, RETREG3, JUP, PAX6, RP9, NTN5, BORCS6, MAZ, ARF1, NKIRAS1, IGFBP4, CREB5, OR2T2, AGMO, OR7C1, TTC5, KRT12, OR10AD1, FUT2, UGT2A1, KRT25, BCKDK, OR10V1, PARM1, COL1A1, PRRG2, HCFC1R1, ZSCAN25, IGF2BP3, ERP44, RAMP2, NOSIP, ZNF91, ISOC2, GRB7, ITGB1, RARB, ZNF385D, IL11, RNF112, HDAC5, ADAT3, TLR5, C19orf85, ITGAE, LENG1, MUC17, COL1A2, VIPR2, UMAD1, DCAKD, EAF1, GGCT, TNFRSF12A, SGF29, CUBN, DUSP14, GTPBP10, MYO1D, ENTPD3, EXOSC7, OR11L1, SCN5A, FKBP9, PC, OR14C36, PTH1R, FABP1, CREM, MATCAP2, BAMBI, VWA5A, NUTM1, PAQR4, OR4M1, COL6A5, OR11H6, KRCC1, GJC1, EFCAB3, KCNH6, OR10A4, KCNH8, RNF103, OR4D10, UBTF, RNASE4, GDPD3, LZTFL1, PLEKHA4, CDK12, FMNL1, VPS41, OR1A1, OR2D3, KLF6, MUC3B, FIGNL1, BMI1, SLC12A6, GJC2, C18orf21, DLX6, FIS1, GAD2, HOXA1, TBC1D5, FGF21, OR9A2, SKAP1, ASPHD1, LIM2, RFPL4B, IFI35, LRRD1, UGT2A3, STAT5B, MARCHF10, CLEC3B, FAM221A, HOXA6, RBM48, HOXB7, SAMD14, PDK4, STAT3, ABHD4, SVIL, ZBED6, ZNF865, UGT2A2, TFPT, IMMT, SPACA4, SPAG9, ATP2A1, CRHR1, ZSWIM9, LMNA, PDCD6IP, ZSCAN22, POLR1F, CHST14, EXOG, FBXO41, NDRG2, OR13C8, LTB4R, HSPBP1, OR4E2, NRP1, OTUD1, SLC22A13, C19orf81, HSD3B7, INTS10, C10orf67, OR2AT4, RPIA, LARS2, CYCS, ARL4D, SP4, MTHFD2L, CD8A, OR13D1, PLCL2, CDK5R1, SLC5A2, PP2D1, MYL11, NME8, TAF6L, CDK14, CDK6, NHLH1, SELENOO, TGFBR2, TMEM106A, OR1D2, XRCC2, TNFRSF14, EPS8L1, OSBPL10, NAT14, RAB18, OR4A5, RPGRIP1, SMYD1, OSBPL3, SPMIP7, OR6J1, VPS25, KIF18B, ASB4, BSPH1, PRSS53, ZBTB45, HAPLN2, H2BC1, PRPF31, ODAD1, PIP4K2A, PNP, PRSS27, OR2A25, RCVRN, FUS, ETV4, TCAIM, AZI2, STAC, DBF4, EN2, OR9Q1, PRF1, IGFBP1, HHATL, OR7G2, RNF145, ELMO1, PPP1R9B, THOC6, STX1B, NPY, SH2B1, TMEM86B, CDV3, MAMSTR, NMT1, TMEM245, PRRT2, RBMS3, MED25, KBTBD2, SCRN1, PSMA2, KDELR1, GPNMB, VANGL2, OR7D2, CYP8B1, CCDC127, SUGCT, NEUROD2, OR2AJ1, NIT1, PEX1, THRA, CCRL2, CYLD, HOXA10, KCNA7, RAB2B, VILL, OR13C4, WDR37, SPHK2, EPC1, SMARCD2, HDAC9, SLC9A3, OR13A1, PDSS1, G6PC3, OR10A7, TMEM106B, MED1, NR4A3, OR6C3, HSD17B14, GFAP, CBX1, OR10R2, ATXN2L, OR4C16, OR6X1, ACCSL, STEAP4, OR10T2, OR6T1, PIP4K2B, COX18, OR7G1, FBXL20, KREMEN2, RALA, OR6V1, BAG1, ASTE1, LRRC37A, DBP, SLC25A39, LRRC36, RAMP3, GIP, MYO3A, COX6B2, DGKB
